Source: Rummagene, which extracts columns of genes from supplementary tables. Genes are given as human symbols even where the study used another organism, and not in the table's order.

Genes (424): ABHD6, ABT1, ACBD4, ACO2, ACTN2, ADGRV1, AIF1, AKAP9, AKIRIN2, ALAS1, ALG3, APOM, ARHGAP15, ARL4C, ASPSCR1, ATAT1, ATF6B, ATG16L2, ATP5MC1, ATP6V1G2, BAG6, BAHD1, BAK1, BFSP1, BICC1, BORCS8, BSN, BTN1A1, BTN2A1, BTN2A2, BTN3A1, BTN3A2, BTN3A3, C11orf42, C2, C5orf34, C6orf136, C6orf15, C6orf47, CABP1, CACYBP, CADM2, CALU, CAMK2N2, CAMKV, CCDC32, CCDC92, CDH13, CDHR4, CDSN, CENPE, CEP192, CEP57, CFL2, CKMT2, CLIC1, CLNK, CNTNAP2, COA1, COL14A1, COP1, COPS7B, CORO1A, COX7B2, COXFA4L3, CPS1, CRTC1, CSDC2, CSMD3, CSNK2B, CTNNA2, CYP51A1, D2HGDH, DALRD3, DCAF16, DCANP1, DCC, DCDC1, DDR1, DDX39B, DENND3, DESI1, DIRAS1, DLST, DMAP1, DND1, DNM1, DNMT3B, DOCK9, DPYD, ECE2, ECM1, EHMT2, EIF2B5, EIF3E, ELAVL2, EMC2, ERI3, ESRRB, ETV5, EXOC4, EYS, FAM120A, FAM131A, FAM171B, FAM76B, FBP1, FBP2, FBXL17, FBXW7, FCHSD2, FGF12, FHIP1A, FKBP8, FOXP2, FST, GABBR1, GABRB1, GAL3ST2, GATAD2A, GATB, GDF15, GDF5, GIP, GLRB, GPANK1, GPSM3, GRIK1, GRM8, GTF2H4, H1-2, H1-5, H1-6, H1-8, H2AC11, H2AC6, H2BC11, H2BC12, H2BC13, H2BC15, H2BC4, H3C12, H4C3, HARS1, HEXIM1, HFE, HIVEP3, HLA-B, HLA-C, HLA-DOB, HLA-DQA2, HLA-DQB2, HLA-DRA, HMGN4, HOXC4, HOXC6, HOXC8, HYAL1, HYAL2, IFRD2, IGDCC3, IGF2BP1, IGF2BP3, ILRUN, INTS3, IP6K1, ITGAL, KCNK2, KCNQ2, KLF17, KLF7, KLHL26, KNL1, KRIT1, LAMA2, LAMB2, LAMC1, LANCL1, LCORL, LIAS, LMO1, LOC730098, LRFN2, LRP8, LRRC25, LRRC56, LRRC75B, LRRD1, LSM2, LST1, LTA, LTB, LY6K, MAB21L1, MACIR, MAGI1, MAML3, MANBA, MAP3K11, MARCHF10, MAST4, MAU2, MCCD1, MDFIC, MED12L, MEIS1, MICA, MICB, MLLT10, MON1A, MPHOSPH9, MRPS14, MSH5, MST1, MST1R, MTMR2, MTRFR, MUC21, MUC22, MUCL3, MYO18B, NAB2, NCAM1, NCAN, NCAPG, NCR3, NFE2L3, NFKBIL1, NICN1, NIPBL, NKAPL, NLRC4, NOS1, NOTCH2, NOTCH4, NRG3, NRP2, NTM, NUP88, NXPH1, OGFOD2, OLFM4, OPN1SW, OR12D3, OR2B2, OR2J1, P2RY12, P2RY14, PAIP1, PARD3, PAX6, PBX3, PCDH9, PCDHA1, PCDHA10, PCDHA11, PCDHA12, PCDHA13, PCDHA2, PCDHA3, PCDHA4, PCDHA5, PCDHA6, PCDHA7, PCDHA8, PCDHA9, PCLO, PDE2A, PDE4B, PDHB, PDS5B, PGBD1, PGPEP1, PHF5A, PITPNM2, PLA2G1B, PLEKHA5, PMM1, POLR3H, POM121L2, PPP1R18, PPP2R3A, PPP3CA, PPT2, PRRC2A, PRSS16, PSCA, PSORS1C1, PTP4A1, PWWP2A, PXK, RAB5B, RABEP1, RABGAP1L, RAD51, RALY, RBBP8NL, RBFOX1, RBM5, RBM6, RBMS1, RC3H1, RCN1, RERG, RFXANK, RHO, RILPL2, RMDN3, RNF123, ROBO2, RPL4, RPL9, RPUSD2, SCAI, SCIMP, SDK1, SEMA3F, SEPTIN1, SERP1, SERPINC1, SFTA2, SGCD, SHE, SIK3, SIRT4, SKIC2, SKIDA1, SKP2, SLC17A1, SLC17A2, SLC17A3, SLC17A4, SLC28A2, SLC30A6, SLC38A11, SLC44A4, SLC45A1, SLC45A4, SLC4A10, SLC7A11, SNAPC5, SNF8, SNU13, SNX10, SNX2, SOX5, SPAG16, SPAST, SPG7, SRR, STIM1, STK17A, SUGP1, TBC1D21, TCF4, TDRD10, TEAD1, TEF, TET1, THEM6, TIFAB, TMEM132E, TMEM178B, TMEM245, TMEM267, TMEM59L, TNF, TNKS, TNR, TNXB, TOB2, TPPP, TRAF3, TRAIP, TRIM26, TRIM27, TRIM31, TRIM38, TRIM39, TRIM39-RPP21, TSBP1, TTC1, TTLL6, TUBB, TUSC2, UBA7, UBE2Q1, UBE2Z, UCN2, UGP2, USP6, VARS1, VARS2, VPS54, VWA7, WDR55, WDR70, WHR1, XPNPEP1, XRCC6, XRN1, YLPM1, ZBTB37, ZBTB46, ZC3H7B, ZGPAT, ZKSCAN3, ZKSCAN4, ZKSCAN8, ZMAT2, ZMIZ1, ZNF165, ZNF311, ZNF322, ZNF48, ZNF518B, ZNF594, ZNF664, ZNF747, ZNF768, ZSCAN12, ZSCAN16, ZSCAN31, ZSCAN9
Column: tvst-15-10-32_s001.xlsx-Table_S8-Table_S8_MAGMA_genes_Pfdr_0_05

Genes (8): BTN3A2, CLIC1, MICB, P2RY12, PWWP2A, ZSCAN12, ZSCAN26, ZSCAN9
Column: tvst-15-10-32_s001.xlsx-Table_S12-Table_S12_Overlapping_Genes_Identified_by_FUSION_and_FOCUS

Genes (9): BTN3A2, CLIC1, ID1, MICB, P2RY12, PWWP2A, ZSCAN12, ZSCAN26, ZSCAN9
Column: tvst-15-10-32_s001.xlsx-Table_S12-Unnamed_2

Genes (25): ATP5MC1, BTN3A3, CCDC32, CSDC2, CSNK2B, H1-2, H3C3, H4C2, HLA-G, ID1, ILRUN, MST1R, NUP88, P2RY12, PLEKHA5, POLR3H, PSCA, RBM6, RNF123, RPL13, RPUSD2, SEMA3F, SLC38A3, SNF8, ZC3H7B
Column: tvst-15-10-32_s001.xlsx-Table_S13-Unnamed_2

Genes (17): BTN3A3, CSDC2, CSNK2B, H4C2, HLA-G, ID1, MST1R, P2RY12, PLEKHA5, POLR3H, PSCA, RBM6, RNF123, RPL13, SEMA3F, SLC38A3, SNF8
Column: tvst-15-10-32_s001.xlsx-Table_S14-Unnamed_2

Genes (16): ATP5MC1, CCDC32, CSDC2, ID1, NUP88, P2RY12, PLEKHA5, POLR3H, PSCA, RBM6, RNF123, RPL13, RPUSD2, SEMA3F, SNF8, ZC3H7B
Column: tvst-15-10-32_s001.xlsx-Table_S15-Unnamed_2

Paper: PMC13715907
